Gene lists read by software from the paper's tables and supplementary files (Rummagene). Names were converted to human gene symbols, whatever the organism studied; row order is not kept.

Genes (14): MMP1 VEGFA PROCR PGF FLT1 ITGAV HMOX1 IL7 IL6 FGF1 TIMP1 ACE FN1 NOS3
Column: v1.xml-Table_2-Gene

Genes (15): PLAT FGF1 FN1 PF4 SELE ITGAV SELL IL7 VCAM1 TIMP1 AGTR1 PTGIS CCL2 CCL5 ANXA5
Column: v1.xml-Table_3-Gene

Paper: PMC4873155
